Paper: PMC10610102
Gene lists read by software from the paper's tables and supplementary files (Rummagene). Names were converted to human gene symbols, whatever the organism studied; row order is not kept.

Column: pcbi.1011556.s017.docx-0-Subject_ID
Caption: Submitted filename: Response to reviewers2.docx  Click here for additional data file
Genes (6): CD82, CRYBG1, DENND2B, MMP11, SDCBP, ST7
